Paper: PMC11392952 (part 1 of 2)
Source: Rummagene, which extracts columns of genes from supplementary tables. Genes are given as human symbols even where the study used another organism, and not in the table's order.

Column: 41467_2024_52344_MOESM4_ESM.xlsx-Lamin_AC_interactors-Unnamed_2
Genes (545): SNRNP40, RPN1, MTA1, RPS19, HARS1, TFAM, RRBP1, COL3A1, ARPC4, SNRPB2, UACA, GPX8, TRIM28, HPX, CKAP4, ANXA2, CRNN, SAMM50, CAPZB, RPL21, HNRNPF, EIF4A1, APOM, COL12A1, LRRC59, ACTB, NUP153, FN1, RPS6, CSRP1, HDLBP, SERPINB7, RPS2, HEXB, PHF5A, H2BC12, RTRAF, ARF4, KANK2, EMD, SF3B4, H1-3, TCP1, DHX15, RBM14, RPL12, NUCLEOLIN, SNRPE, HP, CTTN, TUBA1A, TUBB4B, PABPC4, TXN, SRSF9, EHD2, MUC5B, RPS17, MAP7D1, YBX1, KLK7, STAU1, PURB, ZG16B, FBL, RPL31, SRSF11, CALD1, RPS16, BAG2, TMED9, TGM5, RPS13, PRRC2C, FLNB, RBBP7, TUBA4A, CORO1B, PPP1CA, GOT1, ZFR, S100A7, KPNA6, TPM4, SSBP1, RBPMS, ITIH2, SF3B2, RPS11, NEFM, RPS14, ITIH1, ENO1, TKT, RPS27L, PIP, RPL24, YWHAZ, TUBB3, COL1A1, TPM3, POF1B, RBM39, SAFB, PRMT1, CAPRIN1, S100A8, ENO2, RPL8, RPS15A, RPL27A, LUZP1, PAWR, MTA2, RPS3, MAP4, RPS20, PABPC1, SF3B3, RAB5C, HNRNPM, RFC5, HBB, FLNA, SRSF7, LMNB2, APOD, SYNPO, RACK1, GGH, USP7, RBP4, CFH, NES, HNRNPD, CSRP2, C1QB, FGF2, MYO1D, A1BG, TGM1, PPP2CB, MYL6, CA1, IMMT, RPS5, CILP, TPI1, SMTN, HSPB1, YWHAQ, HNRNPUL1, ERLIN2, RPL11, RUVBL2, ELAVL1, RPS7, MYL12B, CAPN1, FARSA, FABP5, XAB2, RPL6, TGM2, ALB, ARG1, APOA4, ILF2, RPLP2, XRCC5, RPL4, RBFOX2, EFTUD2, RPL9, ALDOA, RFC4, RTCB, CDKN2AIP, LCN1, SLIT3, SNRPD2, RPL30, SNRPA1, PSMB3, SF3A1, HP1BP3, C3, CA2, SERPINB3, RCC1, GC, SERPINA1, LGALS1, DHX9, ORM2, APCS, LRRFIP2, GATAD2B, RPL14, H2AC4, RPSA, CAPZA2, RPL23, HNRNPR, TRIOBP, BPIFA2, UBB, APOE, MYH14, STUB1, CRIP2, TMPO, NEK7, DDX5, CLU, TP53BP1, ACTA2, CLTC, NUP93, IQGAP1, HNRNPK, TUBB, C4B, RPL10, LYZ, IMPDH2, LIMA1, APOH, ERH, PRDX2, RPS4X, CALM1, SCGB2A1, HBA1, PTBP1, SERPIND1, YBX3, RPL7A, RPL27, SLC25A5, TTR, RPL10A, PNP, CPA4, ACTN2, AZGP1, BLMH, SRSF1, SERPINB8, RPL17, APOA1, ALDH9A1, SFPQ, ANXA1, SNRPB, HDAC1, PALM2AKAP2, CNN2, CAV1, HSPA5, APOB, FASN, CNOT12, SERPINB4, PCBP2, ARF3, PSMA5, VDAC2, PRDX1, UPF1, POTEI, TARDBP, LOC102724594, LORICRIN, DDX3X, AMY1B, EEF1A1, IL37, RAP1B, RPL7, GSTP1, PEPD, GLRX, HSPA2, HBG1, SRSF3, BLVRB, INA, MYO1C, FLNC, PSMB5, LGALS3, MAGOH, PGAM1, IGF2BP2, PPIA, PRPF8, CORO1C, NME2, TUBA4B, NUMA1, EPPK1, FNDC3B, S100A9, TAF15, FYTTD1, SAFB2, ORM1, AHSG, XRCC6, STRAP, SNW1, PCBP1, CTSV, FXR2, A2M, RALY, ATP5F1B, MYH11, RPL15, MYL6B, MYO18A, NMNAT1, ARHGEF2, HAL, ILK, SEMG2, PRPF19, DDX17, CAVIN1, PSMA6, RPS27, WDR5, CFB, ACTN4, PSMA2, CAT, RPS18, EEF1G, PPP1CB, RPL28, THBS1, HBD, RPS12, RPLP1, RPL13A, EEF2, SUN2, HSP90AB1, PURA, FHL2, CHCHD3, HDAC2, PPP1R18, VIM, RPL22, ARGLU1, HSPA1A, FAM120A, PGM2, RBBP4, MPRIP, RBMX, HNRNPA2B1, COL5A1, PPP1R12A, SRSF10, CRYAB, HNRNPH3, SF3B6, AHNAK, GGCT, ATP5F1A, NPM1, PIGR, ZC3HAV1, RPS9, AHCY, DES, VCL, CTSD, PRDX6, RPL37A, ACTC1, PDLIM7, CAPZA1, MYH10, DDX1, YWHAG, POLDIP3, COL6A1, NPEPPS, KHDRBS1, SSR1, PLEC, KPLCE, MBD2, PRKDC, EIF4A3, H4C1, COL18A1, TMSB4X, SCN2A, LASP1, APOBEC3C, HNRNPH1, SERBP1, SYNPO2, SERPINC1, NCCRP1, COL6A2, ATAD3A, GSN, LRG1, H3C1, GAPDH, GTF2I, HNRNPC, NEFH, MVP, TGM3, SERPINA12, ACTN1, ME1, ALYREF, GDI2, NEXN, HNRNPL, RUVBL1, RPL18A, SFN, PSMA7, BCAS2, RPS23, PFN1, PSMA1, SPTAN1, PGAM5, SSR4, SAP18, MYLK, HNRNPDL, PSMB6, HSPD1, HSP90AA1, PEBP1, MYH9, RPS3A, HSPA6, AGT, RAI14, SERPINH1, IMPA2, CP, MATR3, SON, RFC3, EIF2AK2, RPS25, HSPA1L, GATAD2A, JCHAIN, COL5A2, ASAH1, SEPTIN9, SERPINF2, NEU2, RNASE7, HNRNPUL2, MYL3, HSPA8, ILF3, KNG1, HNRNPH2, HNRNPA3, SPTBN1, RBM8A, TLN1, LMNA, ITIH4, KPNA1, LTF, RPL18, RPL13, HNRNPU, CDC5L, PPP1CC, ERLIN1, COL6A3, RPL3, RAN, PKM, FXR1, DECR1, RPS8, RPLP0, FGG, VTN, RPL38, PSMD14, SLC25A3, YWHAE, SERPINB12, SPECC1L, LMO7, DNAJB4, RRAS2, GLIPR2, ACTG1, TPM1, CFL1, MYL12A, MYO1B, THOC6, IDE, YLPM1, ECM1, SPRR1B, TMOD3, RPS15, SRP14, C4BPA, GPI, SYNCRIP, SBSN, TIMP3, TUBB2A, LGALSL, HNRNPA1, MYL9, YWHAH, DBN1, LGALS7, MAP1B, SLC4A1, PGK1, SERPINA3, SNU13, CAVIN3, SF1, HNRNPA0, SERPING1, LMNB1, C1QC, MYO5A

Column: 41467_2024_52344_MOESM4_ESM.xlsx-Lamin_AC_interactors-Unnamed_15
Genes (506): SRSF1, GNB1, ACTB, SF3B6, INA, TPM2, SPTBN1, HNRNPH1, VDAC2, EHD2, FABP5, ANXA1, CD44, NUCLEOLIN, PTBP1, CRIP2, ARPC4, PRDX2, RPL5, PRMT1, HBB, ACTBL2, LMO7, DMKN, PHB1, AZGP1, TCN1, RPL26, CFL1, RPS25, TWF1, PPIA, EXOSC6, RPL37A, S100A8, UACA, LMNB1, LRRC59, COL8A1, RRBP1, MPRIP, LDHA, CNN2, MOGS, MAP1A, POTEI, CAPZA2, PML, H4C1, RPS20, TMOD3, SERPINH1, RPL12, PIGR, LASP1, H2BC12, RPS27A, RPN1, RPS29, MAGOH, TUBB4B, YWHAQ, SNU13, CD59, RPL35A, CALM1, FLNA, RPL11, PDLIM7, MYO1C, SYNPO2, MYO1E, MYO1B, SNTB2, SLC75A1, VIM, RPS17, TNS1, PIP, ATP6V0C, HNRNPF, TMOD1, RBBP7, CAPZA1, PRDX4, RFC5, ATP5F1A, BAG2, COL6A2, SPECC1L, SRSF9, VAPA, KPNA1, COL3A1, GRN, RPL10A, ROCK1, DDX5, DHX15, TUBA1A, SEC61B, ARPC5, SMTN, DDOST, FXR2, DAPK3, GNAI3, ALB, PKM, RPS8, PABPC1, C4A, GREM1, RAI14, HNRNPL, HNRNPC, RANBP2, NOP10, TOP2B, RPL27A, STOM, RPS6, TPM3, LGALS7, ALYREF, HNRNPA2B1, PRRX1, SCGB1D2, NEXN, RPL34, SNRPE, RPS3A, YWHAH, NONO, YWHAB, DDX17, TOR1AIP1, ANPEP, MGST3, TGM2, VDAC3, H1-5, RPL36, SRP9, EFTUD2, MTHFD2, NUP153, MYO6, MYO1D, FBL, SAMM50, ARF3, USP7, CSRP2, BPIFB1, HP1BP3, MVP, RPLP0, LACTB, RPS5, PLEC, RPS15A, ACTG1, ILF2, FN1, SNRPD1, CAV1, NUP107, RPS7, ARPC1A, FLOT1, SVIL, PRKDC, NCCRP1, CAVIN3, SSR4, RPA3, ARPC3, SGCD, NUMA1, RPL36AL, BANF1, SEC22B, SLC25A5, RPA1, LUC7L3, CTSD, NT5E, PPP1R12A, NMNAT1, TMEM43, GPX4, HNRNPH3, SEC61A1, RPS26, CD109, CLTC, MAP1B, PALM2AKAP2, TBL2, RPL15, LIMA1, PRRX2, TIMP3, RBPMS, DBN1, NES, SAFB, LUC7L, MYLK, MXRA5, HNRNPA0, SBSN, RPL39, LMNA, PRDX6, S100A10, DDX3Y, AP2S1, RPLP1, DSTN, LTF, PCBP1, ZG16B, RPA2, YWHAE, MYL6B, BCAS2, CAVIN1, DCTN3, AHNAK, RPL4, RPN2, SRSF10, RAC1, MYH10, COL6A3, FHL2, ATP5F1C, SAP18, COL5A1, GNB2, RPL27, ACTN4, ENO1, GLIPR2, RPS27L, HSPA1A, ANXA2, PRKRA, CHCHD3, COL1A1, SRSF3, PRDX1, EFHD2, HSPA2, PCBP2, S100A9, MYL3, MYL12A, CEMIP, RPS3, PELP1, SRPRB, RPL9, ERH, DCD, RBM39, RRAS2, SRSF7, RPL18A, GGCT, RBMX, ATAD3B, DST, GPX8, PFN1, ARPC1B, S100A11, CORO2B, TPM1, ACTR3, RPL17, H3-7, ACTG2, YWHAZ, RRAS, TFAM, RPS4X, SLC25A3, RPL24, IMMT, CORO1C, LAS1L, YWHAG, LGALS3, RPL28, HNRNPU, PHF5A, UTRN, MYL12B, SRP14, P4HB, MOXD1, TRIOBP, MAGT1, SIPA1L1, XRCC6, MYADM, SON, SNRPD3, LGALS1, RBBP4, MPG, HSPB1, THY1, FGF2, RAN, SEC11A, IGF2BP2, GNAI2, MYH9, TMOD2, THOC7, SYNE1, ARGLU1, RPS13, CNN1, HSPG2, LMNB2, TUBB6, H1-0, CALML3, POLR2H, FARSB, HNRNPA1, LUZP1, MECP2, LUC7L2, DDX3X, KPNB1, HNRNPK, ACTR2, RPS23, PUF60, KANK2, RTRAF, CEBPD, TUBA4A, SERPINB3, PPP1CA, SF3B1, RAB13, TUBB1, COL6A1, SSBP1, PGAM5, ILF3, RPS9, DES, CFL2, RPS27, ACTN1, SYNPO, NPM1, CARD19, B2M, DECR1, RPL7, PPP1R12C, CRYAB, PABPN1, H2AC21, H2AC20, CISD2, DYNLL1, FLNC, SNRPA1, NUDT21, NOLC1, HNRNPM, MYL9, TMPO, RPS19, RPS24, RPL31, HNRNPH2, EEF1G, RPL10, HSPA8, MYH14, RSU1, HDLBP, DHX9, GSN, EEF1A1, FLOT2, HNRNPD, FKBP11, VDAC1, SPTAN1, YBX1, ACTC1, C6orf58, FXR1, RPL38, CAPZB, GM2A, FLII, HBA1, MYO18A, CKAP4, RPP30, ARF4, CSRP1, IFI35, LRRFIP2, RPL21, TUBB3, MATR3, RPL18, MYH11, NEK7, HSPA5, RPS4Y1, PPP1R18, CTTN, ARPC5L, RPS14, SAFB2, H1-2, RPL23, GTF2I, MTX2, GAPDH, SLC25A6, CNN3, HNRNPR, TUBA8, RPS12, MYO5A, SNRPD2, PLPP3, MYL6, RPL13, RPS15, LCN1, RPL23A, RALY, ALG13, RACK1, ARPC2, ATAD3A, TUBB, RPL30, EMD, CHTOP, HNRNPA3, STUB1, ELAVL1, RPS11, CNOT12, KTN1, SUN2, EIF4A3, PPP1CB, SF3B3, RPL7A, S100A7, FAU, RPL13A, TPM4, RPL35, KPNA6, RPS16, RPLP2, AFAP1, DDX1, XRCC5, TGM3, IQGAP1, SPATS2L, RPL22L1, RPL14, SFPQ, FLNB, CYBRD1, HNRNPUL2, SYNCRIP, ASPH, WDR18, PRPS1, TAGLN2, RPL8, RBM14, NTPCR, H3-3A, PABPC4, APOA1, MAP4, RBMXL1, PPP1CC, APOBEC3C, LYZ, RPL29, RPS18

Column: 41467_2024_52344_MOESM4_ESM.xlsx-Lamin_AC_interactors-Unnamed_27
Genes (336): RUVBL2, YBX1, LMNA, YWHAH, SYNPO, EFTUD2, PABPC1, HNRNPA2B1, IGF2BP2, PCBP2, RPL13, HSPA2, ELAVL1, GPX8, DHX9, HP1BP3, RPL37A, TLN1, HSPA5, RPS20, RPS17, COL12A1, EMD, RTRAF, RPL9, LMNB2, YWHAG, SNRNP40, COL1A1, HDAC2, SERPINH1, USP7, PPP1R18, PHF5A, ACTN1, FAM120A, RPS6, COL6A2, FYTTD1, PIP, HDAC1, ACTN2, PURB, TUBA4A, LIMA1, UPF1, CNN2, MYL3, PPP1R12A, RPS15A, CLTC, MBD2, RPS3, HNRNPUL1, FARSA, MYO1B, GGH, PPP1CA, RPL30, TRIOBP, HBB, CAVIN1, PRMT1, NUMA1, RPS7, CAPZA2, HNRNPH2, AHNAK, MVP, CORO1C, NUCLEOLIN, ILF2, EEF1A1, PAWR, RAN, APOBEC3C, PLEC, ENO1, PRPF19, RPL18, SLIT3, WDR5, RUVBL1, EHD2, RPS2, HNRNPM, ARPC4, RBPMS, KPNA1, LASP1, RPL7, RPL15, HNRNPL, BCAS2, HNRNPH1, UACA, NUP93, STAU1, RPL31, FBL, HNRNPA3, KANK2, LRRFIP2, STUB1, RBM8A, CAVIN3, RFC5, EIF4A1, DBN1, XRCC6, HNRNPA1, POLDIP3, HNRNPH3, YWHAZ, PRPF8, RPS19, RPL10A, EEF1G, ZFR, RPL8, LOC102724594, CAV1, SRSF1, RPL17, MYH9, MTA1, MYH10, HNRNPK, SNRPE, HSPA8, MYL6B, HNRNPA0, RALY, SAFB, ERH, GAPDH, SNW1, COL6A1, FN1, SLC25A5, CTTN, HNRNPUL2, RACK1, RCC1, ZC3HAV1, DHX15, NUP153, RBMX, MAP1B, RPS4X, SAFB2, RBM14, SAP18, DDX3X, SRSF10, FGF2, PRRC2C, THOC6, ILK, RPL18A, SNRPB, COL5A2, FNDC3B, TUBB4B, RPS18, IQGAP1, RPS16, SPTBN1, RPL12, ACTB, MYL12A, DNAJB4, PKM, SRP14, ARHGEF2, SERBP1, SNU13, RFC4, VDAC2, SRSF9, HNRNPU, LMNB1, YWHAQ, FLNC, ALYREF, SF3B6, PGAM5, HNRNPR, HNRNPF, NMNAT1, RPLP1, ILF3, RPS27, FHL2, CAPRIN1, CDKN2AIP, GTF2I, PRKDC, CALD1, RPL13A, RPS25, HDLBP, RPL24, RPL38, COL6A3, RPL4, EIF4A3, YBX3, RPS15, SFPQ, SSR1, SF1, CNOT12, PCBP1, LMO7, CKAP4, RPL27A, RPS12, THBS1, YWHAE, CAPZA1, MPRIP, MATR3, TP53BP1, SYNCRIP, LUZP1, ANXA2, RPS9, RPS23, DDX1, RAI14, KPNA6, FLNB, RPL23, COL18A1, MYLK, GATAD2B, RPL28, TPM3, MAP4, PABPC4, COL3A1, NPM1, PURA, MYO18A, DDX5, FXR1, RPS27L, NEK7, TFAM, SNRPD2, RBM39, TUBA4B, RPL6, EIF2AK2, STRAP, PPP1CC, COL5A1, MAGOH, RPL10, SEPTIN9, PPP1CB, TUBB, RPL22, TARDBP, TMPO, SON, DECR1, PALM2AKAP2, MYO1C, SLC25A3, RPL21, PTBP1, SF3B3, YLPM1, TRIM28, BAG2, SUN2, RPS8, FLNA, SPTAN1, PPP2CB, RPL14, RRBP1, RFC3, SNRPA1, RPL3, HNRNPC, IMMT, RPLP0, CHCHD3, HNRNPD, RPS5, RPS14, HNRNPDL, RPS13, RTCB, SAMM50, ACTN4, LRRC59, SNRPB2, XAB2, RPN1, SPECC1L, SSR4, CDC5L, CSRP2, IMPDH2, PPIA, SF3B2, FXR2, SYNPO2, RAP1B, ERLIN1, RPS11, RPL27, RPL7A, ACTG1, RPS3A, CSRP1, MYO5A, RPLP2, MYO1D, PDLIM7, DDX17, TCP1, PSMD14, MAP7D1, RBFOX2, CORO1B, TGM2, SF3A1, RPL11, XRCC5, SF3B4, KHDRBS1

Column: 41467_2024_52344_MOESM6_ESM.xlsx-pS301_peaks_on_shAR_Up_Down_gen-Unnamed_9; 41467_2024_52344_MOESM6_ESM.xlsx-pS301_peaks_on_shAR_Up_Down_gen-Unnamed_10
Genes (69): SLC30A7, IFI44L, NALCN, ROS1, SYT14, POSTN, IFIH1, HEY1, KIF21A, CCDC102B, TLL2, NEFL, IFNGR1, HMCN1, EDIL3, DDX60, PLOD2, CPNE8, LURAP1L, FGF14, GCA, KCNMB4, TRIM69, FLRT3, TBC1D8B, NRCAM, TMEM144, NEK7, PARP8, KLHL13, SLITRK6, PCDH7, DAAM1, DIO2, BRINP1, GXYLT1, KBTBD8, RASEF, NFKBIZ, SEMA3C, FGF13, NEK1, PLD1, LRP1B, HSPA4L, AGL, ANGPTL1, NAP1L3, CHIC1, GALNT5, GRIP1, PLK2, CXCL1, TNFSF4, PGAP1, NCAM2, ZBTB20, GLRB, SESN3, PAPPA, HDX, SFRP2, ITGAV, PLSCR4, PABPC4L, GHR, LUM, PPP1R9A, PLEKHA1

Column: 41467_2024_52344_MOESM6_ESM.xlsx-pS301_peaks_on_shAR_Up_Down_gen-Unnamed_11
Genes (70): TMEM144, CPNE8, PLD1, CXCL1, UPP1, ROS1, NEK7, NEFL, NRCAM, PCDH7, SLC30A7, TRIM69, PPP1R9A, SYT14, KIF21A, SEMA3C, DIO2, LURAP1L, HEY1, KBTBD8, IFNGR1, DAAM1, GRIP1, CCDC102B, NCAM2, IFI44L, EDIL3, AGL, FGF13, LUM, PABPC4L, PGAP1, HMCN1, GLRB, CHIC1, POSTN, SFRP2, FGF14, PLEKHA1, HSPA4L, PLOD2, TLL2, ZBTB20, NFKBIZ, TBC1D8B, PLSCR4, HDX, BRINP1, PAPPA, GALNT5, SLITRK6, LRP1B, TNFSF4, NALCN, KLHL13, DDX60, RASEF, PARP8, GHR, KCNMB4, ITGAV, IFIH1, NAP1L3, NEK1, SESN3, GXYLT1, GCA, ANGPTL1, FLRT3, PLK2

Column: 41467_2024_52344_MOESM6_ESM.xlsx-pS301_peaks_on_shAR_Up_Down_gen-Unnamed_22
Genes (19): KIT, AFF3, MEF2C, TMEM50B, PRLR, GPR137B, MAML1, NEFM, TRPC6, CDCA7L, BEX1, TRO, PDE1A, GTF3C3, BMPER, SLC7A1, GRIA1, SLIT2, AK5

Column: 41467_2024_52344_MOESM6_ESM.xlsx-pS301_peaks_on_shAR_Up_Down_gen-Unnamed_23; 41467_2024_52344_MOESM6_ESM.xlsx-pS301_peaks_on_shAR_Up_Down_gen-Unnamed_24
Genes (23): SLC7A1, NEFM, MAML1, MT-ND5, TRO, GTF3C3, PRLR, MT-CYB, MT-ATP6, TMEM50B, AFF3, KIT, GPR137B, MEF2C, AK5, GRIA1, TRPC6, PDE1A, BEX1, CDCA7L, SLIT2, MT-ND4, BMPER

Column: 41467_2024_52344_MOESM7_ESM.xlsx-S301D_Up_bound-Unnamed_9; 41467_2024_52344_MOESM7_ESM.xlsx-S301D_Up_bound-Unnamed_10
Genes (303): COX7A2, PIK3R4, CSTF2T, COL12A1, IFT70A, CDH2, MRPL13, ETAA1, NAALADL2, TANK, VPS50, FLRT2, PARVA, SAMD12, FARSB, KCNK2, PHF6, PGRMC1, VGLL3, TRPM3, TUBGCP5, ABCD3, ERGIC2, EIF2S3, SCN8A, LCA5, PARD3B, PACRGL, PDE5A, AP5M1, MEF2C, MAP3K7, ARMCX2, RNF150, SCLT1, ERCC5, SLC16A7, LONP2, MAT2B, TMTC1, TP53BP1, SCRN3, CDC40, PBDC1, MAGEE1, NLGN4Y, TGFBR2, MAN1A2, RARS2, NBEA, DCAF13, RNPC3, GRIK2, HMGN5, BCLAF1, MAN1A1, POSTN, ALG10B, RAB18, ASPM, FTO, SGCE, ERMP1, ZNF280D, IMPA1, PRDM5, HMGN3, PIGF, SETMAR, STXBP4, CHRM2, NUDT12, GRIA1, ACSS3, THAP6, ITGA4, EIF3H, ZNF449, TRPS1, RSRC1, MDFIC, LSAMP, ABCC9, SGCD, MTMR1, PAQR3, PLSCR4, CCNA2, ANXA2, ABHD13, STEAP4, DDX20, COA1, IFT57, LMBRD1, PLPPR4, SEMA3A, UGGT2, ERCC8, SLC38A11, TMEM106B, FAR1, ZNF883, STARD4, KCTD3, CACNA2D1, PDHA1, NDUFAF2, PLA2G12A, BLTP1, CCDC7, ATXN7L3B, ZMAT1, FAM229B, WDR3, TCF12, PTPRQ, ZC4H2, PTPRK, HMCN1, ENPP5, ICE2, CWC27, TRIQK, MTMR6, PDE1C, R3HDM1, AGPS, ROBO2, TMEM168, SLC7A1, PABIR1, ITM2B, KIAA0825, VMA21, RANBP3L, RCAN2, GALNT5, FBN1, SCOC, SLC25A14, BDH2, NALCN, ATF6, ADAMTS3, DIO2, LANCL1, TRO, DTWD1, RTKN2, DPYD, LCLAT1, YTHDC2, BRINP1, TMEM26, CTAGE9, RNF141, DOCK10, DNAJC24, HSD17B4, GPRASP1, SMPDL3A, SMC6, CYP2R1, MSANTD4, CYP39A1, IPO8, TTC17, TMX3, DYNC2H1, MBNL3, TNRC6A, PRKD1, PIBF1, ARPC5, CISD1, NEO1, TRPC6, LRRC8D, FIBIN, KPNA1, PEX2, MORC4, ANKFN1, UTP20, SLC8A1, EBAG9, TMTC3, EMB, PSG11, HNMT, COL4A5, GDAP2, HSPH1, EIF1AY, NDUFS4, NHLRC2, ZNHIT6, SPTLC3, AFF3, MECOM, CDC7, SSPN, CHN1, SERTAD4, PZP, KCNH5, MTBP, RUMY4, CPS1, TNFSF4, ABCA8, SNX7, ANKRD50, ABCA5, EDEM3, YIPF5, SOCS5, RNLS, TOX, TMLHE, TASP1, CEP44, HACD4, METTL14, MTX2, ALDH1A1, AGL, LBR, APOOL, DNAJC10, DHX9, PTPN13, NEK7, EFHC1, SLC10A7, GOLIM4, SMARCA2, CCDC66, GOLGB1, ANAPC10, SRGAP2B, B3GALNT1, TSLIG3B, PRMT6, DPH5, PDE3A, PCDH18, SEMA3D, FBXL17, SLC25A46, IRAK1BP1, ATG4A, VCAN, ROBO1, MIPOL1, CDIN1, FLRT3, ANGPTL1, PLK2, TMEM50B, SLC35A5, SLC7A11, IL15, PAPPA, PLCB4, ELP4, ESD, MBIP, PRB2, EDA2R, CDKN2C, RYK, ADGRL2, DCLK1, GOLM2, EMC2, ITGAV, DCN, CSTF3, EFEMP1, CPA3, RAPH1, NLGN1, PDE1A, SPAG16, GPAM, SFRP2, SEMA3C, OSBPL9, ABCB7, EFR3A, KBTBD3, CAPRIN2, PTPN4, SNRK, AOX1, SVEP1, KIF5B, GTF3C3, SESN3, C11orf87, DAB1

Column: 41467_2024_52344_MOESM7_ESM.xlsx-S301D_Up_bound-Unnamed_11
Genes (304): YTHDC2, ICE2, CISD1, CACNA2D1, SPTLC3, PTPRK, TMTC1, NLGN1, MIPOL1, SCLT1, UTP20, MSANTD4, CCNA2, SSPN, PABIR1, ABHD13, DCN, ITGAV, TOX, ERMP1, EMC2, PEX2, GRIA1, HNMT, EFEMP1, DNAJC24, TMEM106B, CTAGE9, PSG11, TSLIG3B, RNF150, TMEM26, TGFBR2, MAP3K7, CYP39A1, CSTF3, GOLGB1, EMB, MTBP, PACRGL, COA1, SGCE, ANGPTL1, ROBO1, NDUFS4, SLC16A7, ANXA2, CDIN1, NBEA, LSAMP, MDFIC, ENPP5, STXBP4, CCDC7, POSTN, KCTD3, KIF5B, ACSS3, TP53BP1, ATF6, CAPRIN2, LBR, VPS50, SMC6, EBAG9, SLC35A5, ERCC5, ITM2B, PTPN13, ARMCX2, DOCK10, SCOC, LMBRD1, DPYD, SERTAD4, KIAA0825, PCDH18, MTX2, METTL14, RNPC3, ALDH1A1, SEMA3D, EFR3A, EIF2S3, ATXN7L3B, STEAP4, DIO2, SETMAR, R3HDM1, ARPC5, YIPF5, SLC7A1, MEF2C, ZNF280D, THAP6, EIF1AY, SNX7, CCDC66, VCAN, AFF3, CSTF2T, PARVA, ITGA4, ZNHIT6, LCLAT1, NDUFAF2, GPRASP1, FAR1, ROBO2, MECOM, PIGF, SLC38A11, PRDM5, SAMD12, EDEM3, PTPN4, AGPS, FIBIN, C11orf87, ABCA5, SMPDL3A, BRINP1, HMCN1, CEP44, MAN1A2, AGL, ADGRL2, ATG4A, NUDT12, COL4A5, ELP4, PBDC1, ZNF883, SEMA3C, TASP1, TTC17, DAB1, FTO, NHLRC2, TMEM168, SESN3, PHF6, SRGAP2B, LRRC8D, ABCC9, PLPPR4, RSRC1, PRB2, BCLAF1, PIBF1, DHX9, DTWD1, GALNT5, ANKFN1, PDHA1, SEMA3A, CDKN2C, TRPM3, MTMR1, CPS1, FLRT2, TANK, BLTP1, RTKN2, TRPC6, ALG10B, SLC7A11, LONP2, NAALADL2, PGRMC1, BDH2, HMGN5, SMARCA2, HSPH1, GRIK2, NLGN4Y, RANBP3L, FBXL17, TMX3, NEO1, DPH5, ANKRD50, PTPRQ, HSD17B4, WDR3, GOLIM4, ABCD3, KCNK2, MBNL3, SLC10A7, EDA2R, RNF141, COL12A1, HMGN3, DYNC2H1, KCNH5, KPNA1, FAM229B, VMA21, HACD4, KBTBD3, PLSCR4, DCLK1, CDH2, GDAP2, FBN1, ANAPC10, ERCC8, COX7A2, PDE3A, TRPS1, IPO8, GPAM, SLC8A1, PAQR3, DNAJC10, TRO, CPA3, MBIP, EIF3H, NEK7, B3GALNT1, TMTC3, CWC27, ABCB7, ZC4H2, RYK, EFHC1, PLK2, STARD4, PRMT6, GOLM2, AOX1, IMPA1, IFT57, SNRK, ETAA1, IFT70A, PZP, IL15, FARSB, PIK3R4, DCAF13, PAPPA, PDE1C, SLC25A14, ZNF449, CDC7, TUBGCP5, PLA2G12A, TCF12, PDE1A, APOOL, TMLHE, PARD3B, SCN8A, CDC40, SOCS5, ESD, ASPM, RAB18, TNRC6A, OSBPL9, VGLL3, GTF3C3, MRPL13, SCRN3, RCAN2, TNFSF4, ZMAT1, ABCA8, RUMY4, RARS2, LANCL1, UGGT2, PLCB4, LCA5, CHRM2, MTMR6, PDE5A, NALCN, MORC4, MAT2B, AP5M1, MAGEE1, IRAK1BP1, TRIQK, SGCD, RNLS, ERGIC2, PRKD1, SPAG16, SFRP2, DDX20, TMEM50B, CHN1, RAPH1, SLC25A46, FLRT3, CYP2R1, SVEP1, UPP1, ADAMTS3, MAN1A1
